Paper: PMC11850823 (part 3 of 3)
Gene lists read by software from the paper's tables and supplementary files (Rummagene). Names were converted to human gene symbols, whatever the organism studied; row order is not kept.

Column: 41467_2025_56715_MOESM2_ESM.csv--Unnamed_26
Genes (141): AK5, ANKLE2, ANKRD50, ANXA1, ASIC2, ASNSD1, ATXN7L3B, BBS2, BRD8, CALCRL, CALU, CAMK1G, CAMK2A, CAMTA2, CAV2, CBLN4, CCNQ, CD151, CD83, CDH18, CDR2, CEP43, CGRRF1, CHST15, CMPK2, CRYZL1, CYP46A1, DNAJA4, DNAJC1, DOC2B, DRC11, EI24, EID2B, ENC1, EPB41L4B, EPHB6, ESS2, EXOC7, FAM13B, FAM168B, FAM20B, FBLIM1, FHL1, FNDC9, FOXJ3, FRG1, GABRA5, GALNT16, GNAI2, GPRASP1, GPRASP2, GPRIN1, GRM8, H2AZ1, HABP4, HACD3, HERC4, HMOX2, HRH3, ITGA2, KCNC4, KCNT1, KLF7, LIN7B, LRATD1, MAPK13, MATK, MB21D2, MIMS2, MR1, MRPS31, MT1X, MT2A, NECAB2, NGEF, NOVA1, NPTX1, NPTXR, NR2C1, NRGN, NRIP2, NXPH4, PACSIN1, PAM, PCDH19, PDE1B, PDXK, PEA15, PENK, PLCH1, PLEKHG5, PLP2, PNMA2, PNMA6F, POGLUT1, PPFIA4, PTPN5, RAB27A, RAB27B, RAB3IL1, RAMP2, RBFOX1, RGL1, RO60, RTN3, RUNDC1, RWDD2A, SEPTIN6, SGSM1, SGSM2, SH2D5, SLC25A1, SLC6A7, SNRPA1, SPIN1, SPON1, SRP68, SSRP1, SSTR3, ST3GAL1, STARD10, SYT12, TAC1, TAGLN, TENM1, TENM2, TFPI, TM9SF4, TMEM145, TMEM248, TMEM68, TPM2, TRANK1, TSPYL1, TSPYL4, TXNDC17, VPS37B, WDR82, ZC4H2, ZDHHC22, ZNF787

Column: 41467_2025_56715_MOESM2_ESM.csv--Unnamed_27
Genes (65): ACP7, ADAMTS4, ADORA1, AGPAT4, ALDH5A1, ATG16L2, CABIN1, CDK18, CLCN2, CMTM5, CNTN2, COG4, COL11A2, CORO2B, CSAD, CUL3, CYBC1, DNAAF9, EFNA1, FA2H, FAM222B, FBXO7, FOXRED2, FRMD8, GPN2, H2BC12, HMGCL, HYI, IKBKG, JUP, LDLRAP1, LSG1, MAN2C1, MAPKAPK5, MAVS, MPV17, MTMR1, MVK, NDE1, NFX1, NIPAL4, NPEPPS, OXCT1, P3H1, PFDN4, PIGT, PIR, PLEKHH1, PLSCR3, PSKH1, RAPGEF4, RPAP1, SCAMP2, SLC35B2, SLC35F6, SYNGR2, TALDO1, TMEM178A, TSPAN15, TYRO3, UTP6, WDR43, XPO5, ZFPL1, ZNF397

Column: 41467_2025_56715_MOESM2_ESM.csv--Unnamed_28
Genes (226): ABCC8, ABHD3, ACHE, ACSS2, ADD3, ANKRD12, ANKRD13D, APPBP2, ARHGAP27, ARHGAP5, ARID4A, ARNT, ASAH1, ASB8, ATF6B, ATG14, ATP6V0E2, B3GAT3, B4GALT7, BAP1, BBS10, BBX, BGLAP, BOD1L1, BORCS7, BROX, BSCL2, BTG1, C1GALT1, CCDC47, CCNI, CCPG1, CDK5RAP1, CDKN1B, CEP290, CHMP2B, CIRSR, CLCC1, CLIC4, CMTR2, CNPY3, COASY, COG1, CTTNBP2NL, DCAF6, DDX41, DEK, DHX29, DHX30, DHX40, DNAJC19, DSTN, EIF4A2, EIF4E3, EIF5B, ELOVL5, ENPP4, EPC2, ERAP1, EYA3, FAM133B, FAM219B, FAM91A1, FBXO31, FOXO1, FXR1, FYTTD1, GABPA, GKAP1, GMPS, GNL1, GOLM2, GTF2I, GTF2IRD1, HCFC2, HDLBP, HGSNAT, HIPK3, HMGN5, HNRNPH3, HPF1, HPS6, IDE, IDI1, IFT52, INTS6, IPMK, ISOC1, ISOC2, JADE1, KCNIP3, KCTD3, KDM7A, KIF22, KLHL15, KPNB1, LEF1, LGI3, LMBRD1, LNP1, LRRC59, LRSAM1, LSM6, MAPK8IP2, MARS2, MCF2L, MED28, METTL14, MFSD12, MIGA2, MORC3, MOV10, MPI, MRPL17, MSH6, MTFR1, NAA60, NAB1, NDST2, NDUFAF3, NEURL4, NOP2, NSRP1, NUP153, NXPH3, OTUD4, PACRGL, PCMTD1, PDK2, PDK4, PEX26, PEX6, PHF21A, PHF23, PICK1, PIP4K2A, PLA2G6, PLCD4, PLEKHA1, PLEKHF2, PPARD, PPAT, PPIG, PPIP5K1, PPP2R1A, PPP2R5A, PPP6R3, PRKACA, PRPF4, PSEN1, PSMD11, PSMD9, PTPA, PTPN12, PWWP3A, RAB10, RAB21, RAC1, RALBP1, RASSF8, RBAK, RBM17, RFX5, RIF1, RNF41, RORB, RPUSD1, RSBN1, RTN2, RUVBL2, RWDD4, SCAF11, SEC62, SF3B1, SGMS1, SIRT3, SLC33A1, SLC6A9, SMARCE1, SMC4, SNX17, SPOPL, SREK1, SSR3, STAG1, STYX, TADA2A, TAF12, TAPBP, TBC1D25, TCEA1, TGFBR3, THAP1, TMEM250, TOP2B, TP53I11, TWF1, U2SURP, UBA6, UBE2W, UBL4A, UBR2, UBR4, UBTD2, UBXN4, UFL1, UPF3A, URB2, USP12, USP47, VTI1B, VWA5B2, VWA8, WIPI2, YEATS2, YIPF4, ZNF22, ZNF277, ZNF385A, ZNF569, ZNF605, ZNF638, ZNF644, ZNF654, ZNF664, ZSCAN21

Column: 41467_2025_56715_MOESM2_ESM.csv--Unnamed_29
Genes (46): ACADVL, ACTB, APH1A, CHD3, CUL1, CYB5A, DERL1, DMXL2, DZIP3, GHDC, GNB1, GPX4, HAPLN2, HMBS, HSPA13, KCTD5, L3MBTL2, LRRTM2, MAGI3, MAPKAPK3, MARVELD1, MRI1, MYH14, NRSN2, NUP50, PIGY, PPP2R2B, PPP3R1, PRRC2C, RHOT2, RIC8B, SEMA6A, SLC35A4, SMPD1, SUPT16H, SYMPK, TERF2, THAP5, THEM6, TNFSF12, TXNRD1, UBR1, USP48, YDJC, YJU2, ZBTB21

Column: 41467_2025_56715_MOESM2_ESM.csv--Unnamed_30
Genes (65): ABHD11, ACTG1, ACTR1B, AKAP8L, APEH, ASTN2, ATG4C, ATP8B2, BRF2, BTAF1, CARNMT1, CASC3, CCDC174, CHD1, CHORDC1, COPG1, CSNK1D, CTCF, DNAJB6, DNAJC9, EIF4ENIF1, ERI3, FBXO6, HNRNPA3, IFT54, INPP5K, INTS8, JMJD4, KIF19, KLHL2, KNOP1, LIN7C, LONP2, MACO1, MAGI2, MCM2, METTL13, MMS19, NAA16, NELFE, NHLRC3, NSMCE1, NUBP1, OVGP1, PDCD11, PNISR, PNN, PNRC2, PPP1CA, RASSF4, RNPC3, SAT2, SDHAF2, SEPSECS, SPIDR, SS18, TAOK3, TECPR2, TOB1, UBA3, UBP1, VAV2, VPS39, ZFC3H1, ZNF354A

Column: 41467_2025_56715_MOESM2_ESM.csv--Unnamed_31
Genes (38): ABAT, ACP1, AGPAT3, ASH1L, BMPR1B, DIDO1, EGFR, ELFN2, FGFR3, FNBP1, GAREM2, GLUD1, HACD2, LTBP3, MAGI1, MRPS18C, NHSL1, NLGN3, NTRK2, PCNT, PHF2, PLAAT3, POR, POU3F2, PRX, PTGFRN, PTPRZ1, SEC11C, SLC7A11, SNTB1, SORCS2, STT3A, TBL1X, TMEM278, TNFAIP3, TRIL, WWC1, ZNF423

Column: 41467_2025_56715_MOESM2_ESM.csv--Unnamed_32
Genes (66): ACTN4, AGRN, AGTRAP, ANXA7, APOD, ARHGAP17, AS3MT, BACE2, BMP2K, C2CD2, CERS1, CREG1, DHCR24, DLG5, DPYSL5, EMX2, FNTB, GDPD2, GPD1, HEATR1, IKBKB, JPT2, KHDRBS3, LDLR, LIMK2, LTBP4, MAN2A2, MAP7D3, MOB3A, MOB3B, NAGLU, NAIF1, NKAIN2, NKIRAS1, NLN, NSDHL, NUP133, PABIR2, PAQR7, PARVB, PBLD, PNMA1, PPM1F, PRIMA1, PROS1, PTAFR, RAB12, RAB40C, RALYL, RAMP3, RHPN2, RPP14, RXRG, S100B, SCD, SGPL1, SHROOM2, STAT3, THSD7A, TMBIM1, TRIB1, TUBGCP4, UBA5, WDR81, ZFHX3, ZFYVE19

Column: 41467_2025_56715_MOESM2_ESM.csv--Unnamed_33
Genes (239): ABCA3, ABCD3, ABCF3, ABCG2, ACAP2, ADGRG1, ADGRL4, ADISSP, ANKRD54, AP1M1, AP2A2, ARFGAP1, ARHGAP36, ATF1, ATF7IP, B4GALNT4, BAIAP3, BCAP29, BCS1L, BEGAIN, C2CD2L, CACNA1E, CALB1, CALY, CARMIL3, CBX7, CCHCR1, CCND1, CCNY, CD2AP, CD34, CDH13, CDH5, CDIP1, CELF4, CELSR3, CEP41, CFAP298, CHGB, CHM, CLEC3B, CNDP1, CORO1A, CORO2A, CPNE6, CRMP1, CTXN1, CXCL14, DHCR7, DHRS13, DIS3L2, DOCK9, DPYSL3, DTNBP1, DTX1, DUSP26, DUSP6, ECE2, EFNB3, EHHADH, EHMT2, EIF3C, EIF3D, EMCN, EPN1, ERCC3, ETS1, EXOC5, FADS3, FAM171A2, FBLL1, FBXO28, FBXW7, FKBP14, FXYD6, FZR1, GABRQ, GAD1, GCLC, GK5, GORASP2, GPAM, GPATCH3, GRIK5, GRK2, HDAC2, HIBADH, HPCAL1, IFT140, IFT22, IL6ST, IP6K1, IP6K2, ITGA3, ITPR1, KATNBL1, KCNK1, KCTD12, KLHDC10, L1CAM, LACTB2, LCMT1, LRFN1, LRRN2, LTN1, LY6H, MAGED1, MAGEH1, MANEA, MAOB, MAP3K13, MAP3K20, MAP3K5, MATCAP1, MBOAT7, MEIS2, MEIS3, MEST, MORN4, MPC1, MRTFA, NAA15, NAB2, NCAPH2, NDN, NEGR1, NFYA, NISCH, NLE1, NOTCH4, NTRK3, NUP54, OBSL1, P3H2, PCBD1, PCDH8, PCED1A, PDP2, PDYN, PFKP, PGAM5, PGM5, PHF20, PICALM, PIP4K2B, PKNOX2, PLD3, PLPPR3, PLXNC1, PMP2, PNCK, PNMA5, PNPT1, PODXL, PODXL2, PPP6C, PPRC1, PRCC, PRELID3B, PSD, PTPRB, PYGB, QSOX1, RAC3, RAE1, RANGAP1, RAP1GAP2, RAPGEF6, RCC1L, RCN1, RELCH, REPS1, RFXAP, RGS5, RHOBTB1, RHOQ, RIOX1, RNF112, RTL1, RTP5, RUSF1, SCN3A, SEMA4F, SEMA6B, SEPHS1, SESN3, SH3BP1, SH3BP4, SLC16A1, SLC22A17, SLC25A23, SLC25A42, SLC30A1, SLC31A1, SLC7A4, SLC8A1, SMARCB1, SMARCD3, SMPD3, SNX11, SPINT2, SRSF1, STRIP1, STX1A, SULF2, SUMO3, SUPT20H, SVOP, TACR3, TAF3, TANC1, TBCD, TEK, THOC1, THOP1, THRA, TLK1, TMEFF2, TMEM132A, TMEM41B, TMEM9, TPP1, TRPV2, TSPOAP1, UBE2G1, UBE2Q2, UBE2S, USP11, VAC14, VOPP1, VPS16, WDR6, WIPF1, WNT10B, ZBTB18, ZCCHC12, ZER1, ZNF146, ZSCAN18

Column: 41467_2025_56715_MOESM2_ESM.csv--Unnamed_34
Genes (896): ABCA2, ABCA8, ABCB7, ABCE1, ABHD4, ABITRAM, ABL1, ACACB, ACBD3, ACBD5, ACSF3, ACTR10, ACTR8, ADAMTS10, ADCY5, ADCY6, ADCY8, ADSS2, AEBP2, AFAP1, AGGF1, AGO4, AHSA1, AKIRIN2, AKNA, AKT1, ALDH7A1, ANGEL1, ANGPTL4, ANKIB1, ANKRD11, ANKRD13A, ANKRD13C, ANKRD42, ANKRD46, ANKS1B, AP1AR, AP5M1, APOO, APPL2, APTX, AQR, ARAP1, ARB2A, ARHGAP23, ARID1A, ARL1, ARL10, ARL4A, ARL6IP5, ARL8B, ARMC8, ARMC9, ARMCX3, ARMH3, ARRB1, ARRDC3, ASPA, ATAD1, ATG9A, ATP13A4, ATP5PB, ATP6AP2, ATP6V1D, ATP6V1G2, ATXN1L, AZI2, AZIN1, B3GNT2, B4GALT3, BAALC, BAG1, BAG4, BAZ2B, BCAN, BCAR3, BCAS2, BCKDHB, BLM, BLOC1S2, BLOC1S6, BMP1, BNIP3, BNIP3L, BRCC3, BRD3, BRMS1L, BRPF1, BTBD1, BTF3L4, BUB3, C1GALT1C1, C1QBP, CACNG4, CACUL1, CACYBP, CADM3, CALCOCO2, CALD1, CAMLG, CAMSAP1, CASD1, CASP3, CAV1, CCDC107, CCDC126, CCDC25, CCM2, CCNH, CCNT1, CCNT2, CD2BP2, CD55, CDC16, CDC23, CDC37L1, CDC40, CDC50A, CDH6, CDK4, CDK9, CETN2, CFAP36, CFLAR, CHDH, CHMP4B, CHMP5, CHTOP, CISD2, CITED1, CKAP4, CLASRP, CLCA1, CLDN12, CLDND1, CLIP4, CLK3, CLN6, CLNS1A, CMAS, CMPK1, CNIH4, CNKSR3, CNOT2, CNOT7, CNPPD1, CNRIP1, COL16A1, COMMD10, COPA, COPS2, COPS3, COQ10B, CPNE2, CPSF1, CRACD, CREBRF, CRTC3, CSNK1G1, CSNK1G3, CSPG4, CSRNP2, CTDNEP1, CTNS, CTR9, CTSB, CTTN, CWC15, CXXC1, CYREN, CYTH2, D2HGDH, DCAF12, DCAF17, DCHS1, DCLK2, DCP1A, DCTN4, DCUN1D5, DDX20, DDX25, DENND2A, DHRS7B, DHX36, DHX38, DLAT, DLD, DLL4, DMPK, DNAAF10, DNAJA2, DNAJB14, DNAJC11, DNAJC2, DNTTIP2, DOCK10, DOK1, DPF2, DRG1, DTNA, DUSP18, DYNC1LI1, DYNLL2, E2F4, EBAG9, EDC3, EDC4, EEF2, EEIG2, EFL1, EGLN3, EID1, EID2, EIF1AX, EIF1B, EIF2A, EIF2S1, EIF3M, EIF5, EIPR1, ELAVL4, ELOC, EMC1, EMC7, EMILIN2, EMP2, ENOX1, ENPP5, ENTPD4, ERLEC1, ERO1A, ETF1, EXD2, EXOSC10, EXTL3, FAM120B, FAM124A, FAM131B, FAM135A, FAM174A, FAM220A, FAM53B, FAM8A1, FAN1, FASTKD1, FAXC, FBH1, FBLN1, FBLN5, FBXW11, FBXW4, FCHO1, FCSK, FDX1, FGF12, FGFR1OP2, FHIP2A, FLII, FLNA, FLNB, FLNC, FRZB, FUCA1, FURIN, G6PD, GAB1, GABARAPL1, GABRE, GADD45GIP1, GANAB, GAPVD1, GCC2, GCLM, GDI1, GET4, GFM1, GGCT, GGCX, GGH, GIT1, GK, GLIS3, GLO1, GLRB, GLRX5, GMNN, GNA12, GNAI1, GNAO1, GNAS, GNL2, GNL3, GOLT1B, GON7, GPALPP1, GPR146, GPR17, GPR37, GPRASP3, GRAMD2B, GREB1, GRIA2, GRID1, GRSF1, GSKIP, GSR, GTF2B, GTF2H1, GTF3C1, GTPBP2, GTPBP4, GTPBP8, H6PD, HBP1, HBS1L, HCCS, HDHD2, HEATR6, HIBCH, HID1, HINT3, HNMT, HOOK3, HPN, HPS4, HSD17B12, HSP90AB1, HSPA5, HSPA9, HSPD1, HSPE1, HTRA1, HUWE1, IDH3A, IER3IP1, IFIT5, IGDCC4, IGSF1, IGSF11, ILF2, ING3, ING5, INSIG1, IQCE, IRF2BP1, ISCU, ISG20L2, IST1, ITM2B, JAM3, JKAMP, JOSD1, JOSD2, JRK, KANK1, KAT8, KCTD10, KDM4B, KEAP1, KGD4, KIAA0408, KIAA0930, KIAA1755, KIAA2013, KIFBP, KLC1, KLF11, KLF13, KLHL21, KLHL23, KLHL7, KPNA4, KRABD2, KRT222, LARP4, LCA5, LDB1, LDHB, LEMD2, LEO1, LEPROTL1, LGI4, LMAN2L, LPIN2, LRCH4, LRIG1, LRIG2, LRP1, LRP10, LRP4, LSM12, LSM14A, LTA4H, LURAP1, LYRM1, LYRM2, MALSU1, MAP3K3, MAP4K5, MAP7, MAPKBP1, MAPRE3, MARCHF5, MARCHF8, MAU2, MCM4, MCM7, MDFI, MDH1, MED21, MED7, MEPCE, METTL18, MIDEAS, MITD1, MKRN2, MLLT1, MMAA, MMGT1, MON1B, MPHOSPH6, MRPL3, MRPL32, MRPL39, MRPL47, MRPL48, MRPS25, MRPS35, MRPS9, MSH2, MT-ND1, MTDH, MTERF2, MTHFD1, MTREX, MTRF1, MTSS1, MVB12B, MYEF2, MYZAP, MZT1, NAA20, NACC1, NAPEPLD, NARS1, NCAN, NCAPD2, NCAPD3, NDFIP1, NDUFA5, NDUFA9, NDUFAF4, NDUFB5, NDUFS4, NEK4, NELFB, NET1, NFASC, NFIX, NFKBIA, NGDN, NOAZFP, NOL8, NOP58, NPC1, NPC1L1, NPLOC4, NPR2, NR2F6, NRBP2, NRDE2, NSD2, NTAQ1, NUDCD1, NUP160, NUP205, NUP210, NUP35, NUP58, NUP98, NUS1, NXF1, NYNRIN, OPA1, ORC4, OSBPL8, OSGIN1, OXR1, PACC1, PACS2, PAFAH1B2, PAK5, PAMR1, PARL, PARP14, PARVA, PBDC1, PC, PCBP1, PCDH9, PCMTD2, PCNX3, PCYOX1, PDCD2, PDCD5, PDHX, PDP1, PEPD, PER3, PFAS, PFKFB2, PHACTR4, PHAF1, PHAX, PHC1, PHC2, PIAS3, PID1, PIGK, PIGN, PIGW, PIK3IP1, PIKFYVE, PKD2, PLA2G4B, PLA2G7, PLEKHA3, PLEKHM1, PLLP, PLOD1, PLPP1, PLPP3, PLXNB1, PLXNB2, PMPCB, POFUT1, POLE3, POLR1A, POLR1G, POMP, PPA2, PPIH, PPIL2, PPIL3, PPP1R10, PPP1R12A, PPP1R2, PPP1R26, PPP2R2C, PPP2R2D, PPP2R5C, PPP2R5E, PRELID1, PREX1, PRKAA1, PRKACB, PRKCA, PRMT9, PROX1, PRPF18, PRPF3, PRR18, PRR5L, PRRC2A, PSMD14, PSMD5, PSME2, PTCD2, PTGDS, PTPRF, PTPRK, PTTG1IP, PYGO2, QRSL1, QSOX2, QTRT2, R3HDM2, RAB14, RAB23, RAB2A, RAB30, RAB39B, RAB3GAP2, RAB6A, RALA, RALGDS, RAMAC, RAMP1, RAN, RASL11A, RBBP9, RBM18, RBM48, RBM4B, RCE1, RCN2, RCOR3, REEP5, RELN, REXO4, RFK, RICTOR, RINT1, RIOK1, RIOK2, RMND1, RND3, RNF139, RNF170, RNF20, RNF213, RNF214, RNFT1, RNPEPL1, RPAP3, RPP21, RPS4Y2, RPS6KA1, RRM2B, RSL1D1, RSL24D1, RSPRY1, RTN4IP1, RUFY2, RUSC2, RXRB, SAR1A, SBNO2, SC5D, SCFD1, SCO1, SCRIB, SCRN3, SDC3, SDCBP, SDF4, SDHC, SEC14L1, SEC14L5, SEC63, SEMA4A, SEMA4C, SENP2, SENP3, SERINC1, SETD3, SF3A3, SGIP1, SH3KBP1, SHISA4, SHOC2, SKP1, SLC11A1, SLC12A4, SLC12A6, SLC1A5, SLC22A23, SLC22A5, SLC25A18, SLC25A27, SLC25A28, SLC25A29, SLC25A36, SLC25A39, SLC25A4, SLC25A40, SLC25A46, SLC30A9, SLC36A4, SLC39A10, SLC39A6, SLC4A1AP, SLC5A6, SLC6A11, SLC6A8, SLC7A6OS, SLC9A8, SLMAP, SMAP2, SMC1A, SMC2, SMN1, SMOC1, SMU1, SMURF1, SNAP25, SNRNP200, SNRNP27, SNRPB2, SNRPE, SNX10, SNX13, SNX16, SNX2, SNX4, SNX8, SOD2, SP1, SPNS2, SPOCK3, SPRYD7, SPSB1, SQLE, SQSTM1, SRP9, SRPRB, SRSF11, SRSF2, SRSF5, SSH3, SSX2IP, STAB1, STAM, STAR, STARD13, STARD3, STARD4, STARD9, STAT5A, STAT5B, STIM2, STK38L, STOX2, STRBP, STXBP5, SUB1, SUCLA2, SUFU, SUN2, SUZ12, SYNCRIP, TAB3, TAF1, TAF6L, TAF9, TAGLN2, TAGLN3, TBC1D10B, TBC1D2B, TBCE, TBK1, TBPL1, TCAIM, TCEAL4, TCEAL8, TCF3, TCP1, TECR, TEP1, TEX261, TFB1M, TFDP2, TFE3, TFG, TGOLN2, THAP12, THOC3, THOC7, TIMM17A, TIMM23, TIMM29, TIPRL, TLN2, TM2D2, TMED4, TMEM109, TMEM11, TMEM129, TMEM131L, TMEM143, TMEM184C, TMEM242, TMEM254, TMEM263, TMEM39B, TMEM41A, TMEM50B, TMEM60, TMEM98, TMX3, TNFRSF19, TNIK, TOMM70, TOX, TPMT, TRADD, TRAF4, TRAM1L1, TRAP1, TRAPPC10, TRAPPC8, TRIM11, TRIM27, TRIM28, TRIM62, TRIP12, TRPS1, TSLIG1, TSLIG3A, TSN, TSR1, TTC19, TTLL12, TUBB4A, TULP4, TUSC3, TVP23B, TXNDC9, TXNL4A, TXNRD2, UBAC2, UBE2D1, UBE2E2, UBE2K, UBE2L3, UBE2N, UBE2V1, UBE2V2, UBE3C, UBL3, UBLCP1, UBQLN1, UBR7, UFSP2, ULK2, UNC5B, UPRT, UQCC6, UQCRB, UQCRH, URGCP, USP20, USP30, USP34, UTP14A, UTP23, UXS1, VAMP4, VANGL2, VCF2, VCL, VKORC1L1, VPS29, VPS50, VPS52, VPS72, VSTM2B, WDPCP, WDR4, WDR70, WDR75, WDR91, WIZ, WNK1, XPNPEP1, XPO6, XPOT, XTBD1, YAE1, YEATS4, YTHDF3, ZBTB40, ZBTB7B, ZC3H15, ZC3H3, ZCCHC14, ZCCHC2, ZCCHC9, ZDHHC3, ZEB2, ZFAND5, ZFP64, ZFYVE1, ZFYVE26, ZGPAT, ZIC1, ZMYND19, ZNF195, ZNF236, ZNF239, ZNF248, ZNF280D, ZNF319, ZNF335, ZNF408, ZNF425, ZNF483, ZNF532, ZNF592, ZNF646, ZNF689, ZNF692, ZNF701, ZSWIM8, ZUP1, ZZZ3

Column: 41467_2025_56715_MOESM2_ESM.csv--Unnamed_35
Genes (55): ACBD7, AIDA, ATP1B2, B2M, BCHE, BRD7, CADM2, CARMIL1, CEBPZ, CHKA, CNNM4, CNOT6, DBI, DDX46, DGAT1, DOCK6, DYNC1LI2, ERBIN, ETFRF1, ETV3, FNBP4, GLUL, GPATCH4, HERPUD1, HNRNPA2B1, HS2ST1, HSDL2, INTS13, IRX3, KCNK9, KLF3, LAMC3, LRRC1, MYO6, NIPSNAP2, P4HA1, PRPF38B, PTP4A2, RANBP3L, RNF19B, ROCK1, RPE65, RPS6KB1, SCD5, SGSH, SLC27A4, SPARC, SUCO, SULT1C4, TDRKH, TMEM176B, WDR37, YES1, ZNF217, ZNF696

Column: 41467_2025_56715_MOESM2_ESM.csv--Unnamed_36
Genes (74): ABTB2, ACAD11, ACOT11, AEN, ANGPTL2, ARHGAP26, ARHGEF2, ATF4, BLTP3B, CCDC121, CEMIP2, CEP89, CNIH1, CNPY4, COG8, CUEDC1, DDX39B, DENND1C, DIPK1A, DTX4, EEIG1, EZH1, FAABTP, FAM13A, FAT4, FBXO34, GALNT7, GLIPR2, GOLGA1, GOSR2, HEPACAM, ING1, INPP1, KCTD7, KIAA1143, LRRC75A, MAL, MDN1, MGME1, MMAB, NCEH1, NOC4L, OPALIN, PAFAH2, PARN, PHF19, PHLDB1, PHTF1, PIK3C2B, PRKCQ, RAPGEF3, RHBDL2, SEPHS2, SESN2, SGK2, SIDT2, SLC38A2, SLC48A1, SOX8, STK40, SYNE3, TAX1BP1, TBC1D24, TCF12, THRAP3, TXNL4B, UBA2, UBE3B, UTP14C, WHAMM, ZNF343, ZNF606, ZNF623, ZNFX1

Column: 41467_2025_56715_MOESM2_ESM.csv--Unnamed_37
Genes (561): AASS, ABCA1, ABHD16A, ABHD8, ACD, ACO1, ACTL6B, ACTR1A, ADGRF5, AFF1, AFF4, AGAP1, AKAP1, AKAP11, AKR7A2, ALDH9A1, ALKBH6, AMER2, ANKRD24, ANXA5, AP2S1, APMAP, APOBEC3G, APOLD1, ARFIP1, ARFIP2, ARFRP1, ARHGAP29, ARHGDIG, ARHGEF26, ARHGEF40, ARID2, ARL5A, ARSB, ARSD, ASPHD1, ASPHD2, ASXL2, ATE1, ATG2B, ATG7, ATP10B, ATP11B, ATP8A1, ATXN10, AUP1, BABAM1, BBS4, BCAS1, BDH1, BDP1, BHLHE41, BICD2, BRINP1, BTBD6, BTG2, CACNB2, CADM1, CAMSAP2, CARMIL2, CBL, CBX5, CCDC12, CCNDBP1, CCP110, CD81, CD93, CDC5L, CDKN2D, CEP120, CEP350, CEP97, CGREF1, CHD9, CHUK, CLBA1, COMMD7, COPS7A, COQ10A, CPD, CPEB4, CPSF7, CPXM2, CSRP1, CSTF3, CTC1, CTNNAL1, CTPS2, CTTNBP2, CYBB, CYP2J2, DAB2, DCXR, DDIT3, DDOST, DEAF1, DENND2B, DENND4A, DENND6B, DFFA, DHX9, DLC1, DMAP1, DNAJB2, DNAJC18, DNAJC6, DOK4, DOK5, DPP8, DPY19L2, DRAP1, DRG2, DST, DUSP16, DYNC2I2, EDIL3, EEF2K, EFEMP1, EIF4EBP2, EIF4EBP3, EMD, ENAH, EPB41L3, ERF, ERMN, EVL, FAM120C, FAM169A, FAM204A, FAM241B, FARP1, FBXO38, FCHO2, FEM1C, FGFR2, FHIP1B, FLRT2, FLT1, FMNL2, FN3K, FOXN3, FOXRED1, FRMD4A, FYRD1, FZD6, GALNS, GALNT15, GAR1, GARRE1, GAS7, GATAD2B, GATD1, GET3, GFER, GFOD1, GGA2, GGA3, GID4, GMPPA, GMPPB, GNA13, GOLGA4, GORASP1, GPD1L, GPR155, GPR162, GPR75, GPX3, GRK6, GSTM5, HADHB, HBEGF, HCFC1R1, HDAC4, HECTD1, HECTD4, HEG1, HEXA, HHIP, HM13, HMG20A, HMGCR, HNRNPLL, HP1BP3, HRAS, HS1BP3, HSDL1, HSPBP1, HYCC1, IBTK, IFFO1, IFNGR1, IFT70A, IGF1R, IGF2R, IGFLR1, IL6R, ILKAP, INPP5F, INSR, INTS10, ITCH, ITGAV, ITGB8, ITPR2, JAG1, JCAD, JMJD1C, JPH4, KANSL1, KAT2B, KAZN, KBTBD7, KCTD18, KDM1A, KIF13A, KIF1B, KIF5B, KLHL28, KRIT1, LDLRAD3, LDOC1, LENG1, LGR4, LHFPL5, LIFR, LIMCH1, LNPEP, LPCAT2, LRBA, LRRC41, LRRC58, LRRC8B, LRRC8C, LRWD1, LSAMP, LYPLA2, LZIC, MAGT1, MANSC1, MAP1LC3A, MAP3K1, MAPK1IP1L, MAPK8IP3, MAST2, MBNL2, MCC, MDC1, MDGA2, MEA1, MED10, MED13, MED13L, MEF2A, METTL21A, MGA, MITF, MLF2, MOB2, MORC2, MPRIP, MRC1, MRM2, MRPL19, MRPL38, MRPS16, MRPS23, MSH3, MSL2, MSN, MTR, MUL1, MYCBP2, MYL6B, MYO1D, MYO1E, N4BP1, NAA10, NABP2, NADK2, NAGK, NAPA, NAT14, NAT9, NCBP1, NDC1, NDUFS2, NEBL, NEU1, NF1, NFU1, NFYC, NHP2, NIM1K, NIPA1, NIPSNAP3B, NIT2, NOB1, NOP16, NOTCH2, NOTCH3, NPEPL1, NPNT, NPRL2, NR2C2, NR3C2, NRCAM, OAZ1, OAZ2, OCEL1, OGFRL1, ORC2, OSBPL1A, OTULIN, PAFAH1B3, PAK2, PALS1, PARP2, PBRM1, PCM1, PCNX1, PCP4, PDE11A, PDE4B, PDXDC1, PDZD11, PELI1, PEX5L, PFDN2, PGLS, PHACTR1, PHB2, PIEZO1, PIGA, PIK3CA, PIK3R1, PIK3R4, PIP4P2, PIP5K1C, PITPNC1, PLD1, PLEKHA6, PLEKHH2, PLEKHJ1, PLIN4, PLXND1, PML, POLB, POLH, POLR3GL, POMT1, PON3, PPP1R1B, PPP2R1B, PPP2R3A, PPP2R5B, PPP4R2, PRDM2, PREX2, PRICKLE2, PRKAG1, PRKD1, PRKD3, PRMT1, PRPF40A, PRPS1, PRPSAP2, PRRG1, PSMA4, PSMD8, PSPC1, PTGES2, PTGR3, PTPDC1, PTPN11, PTPRD, PTPRG, PUS3, PYCR2, QKI, QSER1, RAB1B, RAB22A, RAB8B, RABEP1, RABGAP1, RAPGEF5, RASA1, RB1, RBBP4, RBM28, RBPJ, RC3H2, REST, RHOBTB2, RHOU, RING1, RMND5A, RNF141, RNF146, RNF175, RNF4, RPS19BP1, RPS6KA2, RPS6KA5, RPS6KL1, RSAD1, RSPH3, RYBP, SAMD8, SAP30BP, SCARB2, SCP2, SDE2, SDS, SECISBP2L, SEL1L, SEMA5A, SEMA6C, SENP6, SEPTIN11, SERTAD2, SETD2, SFRP1, SH2B3, SHC3, SHMT1, SKIL, SLC12A2, SLC17A5, SLC19A3, SLC1A2, SLC1A3, SLC20A2, SLC25A22, SLC2A12, SLC35B4, SLC37A3, SLC38A7, SLC4A2, SLC7A2, SLK, SMC3, SMG1, SNRNP48, SNX27, SORBS1, SORT1, SP3, SPATA20, SPATA6, SPECC1L, SPINDOC, SPIRE1, SPRING1, SPTBN1, SRGAP3, SRM, STAU1, STK3, STK39, STK4, STOM, STS, STX16, STX8, SUV39H1, SYNJ2, SYNRG, SYT5, TANC2, TASOR, TBC1D1, TBC1D14, TBC1D15, TBC1D8, TCEA2, TCEAL2, TCF25, TCTA, TEX2, TFPT, TGFA, TGFB2, TJP1, TLK2, TM4SF18, TMCC3, TMEM127, TMEM17, TMEM181, TMEM192, TMEM222, TMEM245, TMLHE, TMTC1, TMX1, TNKS, TNKS2, TNPO1, TNR, TNS1, TRAK1, TRAPPC4, TRIP11, TRPC4AP, TSLIG3B, TTLL7, TUBA1A, TWSG1, TXN2, UBA1, UBE2M, UBXN6, UGGT1, UNC119, URB1, UROD, USF1, USP10, USP14, USP2, USP24, USP35, USP9X, VEZF1, VMA22, VMP1, VPS26C, WASHC4, WDR45, WTAP, YARS1, YIPF3, YPEL4, ZBTB11, ZBTB24, ZBTB38, ZDHHC17, ZDHHC20, ZFHX2, ZFP91, ZFYVE16, ZMYND11, ZNF106, ZNF135, ZNF140, ZNF160, ZNF174, ZNF177, ZNF189, ZNF317, ZNF33B, ZNF37A, ZNF473, ZNF614, ZNF622, ZNF629, ZNF740, ZRANB1, ZSWIM6

Column: 41467_2025_56715_MOESM2_ESM.csv--Unnamed_38
Genes (45): ACE, AHCTF1, ARRB2, CA2, CDK2AP1, CLDN10, CLPTM1, COMMD2, CORO6, CYP4X1, DNAJC4, GRIA4, GRPEL2, HADHA, IGFBP7, INHBB, ITGB1, ITPRID2, KIZ, MKLN1, MYT1, NEDD4L, NMT2, NPY, NUMBL, PPP1R21, PPP1R3C, PRR36, PRR5, PRRT2, PTCD3, RALGPS2, RIN2, SF3B2, SLC22A6, SLC7A10, SPP1, TAF6, TDRD3, UNK, USE1, VIPAS39, VXN, ZNF324, ZNF493
